Paper: PMC3835904
Source: Rummagene, which extracts columns of genes from supplementary tables. Genes are given as human symbols even where the study used another organism, and not in the table's order.

Column: TSWJ2013-508540.nxml--Chitosan_sample
Caption: the beginning and within 0–300 min, followed by a continuing slower decrease (300–2400 min) (**Table 1**)  Intrinsic viscosity, (η), of chitosans in 0.25 M HAc/0.25 M NaAc, viscosity-average molecular weight, M v, and average number of chain scissions, α, for the fragments prepared by hydrolysis fragmentation of 1.0% chitosan at different reaction times with 0. 5 M HCl at 65°COriginalF1F2F3F4F5F6F7F8F9F10
Genes (8): ATP5PF, F10, F2, F3, F5, F7, F8, F9
